Paper: PMC10951532
Gene lists read by software from the paper's tables and supplementary files (Rummagene). Names were converted to human gene symbols, whatever the organism studied; row order is not kept.

Column: main.nxml-Table_2-Genes
Genes (5): ID3, HLA-DMB, TUBA1B, HMGN3, PEBP1
